Paper: PMC11686231
Source: Rummagene, which extracts columns of genes from supplementary tables. Genes are given as human symbols even where the study used another organism, and not in the table's order.

Column: 41467_2024_55291_MOESM1_ESM.pdf-0-Unnamed_0
Genes (6): CEACAM1, CEACAM3, CEACAM4, CEACAM5, CEACAM6, CEACAM7

Column: 41467_2024_55291_MOESM4_ESM.xlsx-Supplementary_Data_1-Supplementary_Data_1_649_radiotracer-to-gene_associations; 41467_2024_55291_MOESM4_ESM.xlsx-Supplementary_Data_2-Supplementary_Data_2_The_Theranostic_Genome
Genes (221): ABCB1, ABCB4, ABCC8, ABCC9, ACE2, ALCAM, ANPEP, APP, ASGR1, ASGR2, ATP1A1, AXL, BCL2, BRS3, CA6, CA9, CACNA1A, CACNA1B, CACNA1C, CACNA1D, CACNA1S, CASP3, CCKAR, CCKBR, CCR2, CCR4, CCR5, CD19, CD22, CD33, CD38, CD4, CD44, CD46, CD69, CD80, CD86, CD8A, CD8B, CEACAM1, CEACAM16, CEACAM18, CEACAM19, CEACAM20, CEACAM21, CEACAM3, CEACAM4, CEACAM5, CEACAM6, CEACAM7, CEACAM8, CGA, CGB1, CGB2, CGB3, CGB5, CGB7, CGB8, CMKLR1, CSF1R, CSPG4, CTLA4, CXCR4, DLL3, DLL4, EGFR, ENG, EPCAM, EPHB4, ERBB2, ERBB3, ESR1, ESR2, FAP, FLT1, FN1, FOLH1, FOLR1, FOLR2, FOLR3, FPR1, FSHR, GHSR, GLP1R, GNRHR, GPC3, GPNMB, GRPR, GUCY2C, IFNG, IGF1R, IL11RA, IL12A, IL6R, ITGA2B, ITGA4, ITGA5, ITGAV, ITGB1, ITGB3, ITGB5, ITGB6, KDR, KL, KLK2, KRT1, L1CAM, LGALS3, LTB4R, MC1R, MC4R, MET, MMP1, MMP10, MMP11, MMP13, MMP14, MMP15, MMP16, MMP17, MMP19, MMP2, MMP20, MMP21, MMP23B, MMP24, MMP25, MMP26, MMP27, MMP28, MMP3, MMP7, MMP8, MMP9, MPO, MRC1, MRC2, MS4A1, MUC1, MYH1, MYH10, MYH11, MYH13, MYH14, MYH15, MYH16, MYH2, MYH3, MYH4, MYH6, MYH7, MYH7B, MYH8, MYH9, MYO10, MYO15A, MYO15B, MYO16, MYO18A, MYO18B, MYO19, MYO1A, MYO1B, MYO1C, MYO1D, MYO1E, MYO1F, MYO1G, MYO1H, MYO3A, MYO3B, MYO5A, MYO5B, MYO5C, MYO6, MYO7A, MYO7B, MYO9A, MYO9B, NPR2, NPR3, NPY1R, NRP1, NTSR1, NTSR2, NUCLEOLIN, OPRM1, OXTR, PCSK6, PDGFRA, PDGFRB, PECAM1, PGF, PLAUR, PTPRC, S1PR1, SCARB1, SDC1, SSTR1, SSTR2, SSTR3, SSTR4, SSTR5, STEAP1, TACR1, TACR2, TAX1BP3, TFRC, TGM2, TNC, TNFRSF10B, TNFRSF1A, TNFRSF1B, TREM2, TSPAN8, UTS2R, VCAM1, VEGFA, VEGFB, VEGFC, VEGFD

Column: 41467_2024_55291_MOESM4_ESM.xlsx-Supplementary_Data_1-Unnamed_1; 41467_2024_55291_MOESM4_ESM.xlsx-Supplementary_Data_2-Unnamed_1
Genes (256): ABCB1, ABCB4, ABCC8, ABCC9, ACE2, ADCYAP1R1, ALCAM, ANPEP, AOC3, APP, ASGR1, ASGR2, ATP1A1, AXL, BCL2, BRS3, C1QBP, CA6, CA9, CACNA1A, CACNA1B, CACNA1C, CACNA1D, CACNA1S, CASP3, CCKAR, CCKBR, CCR2, CCR4, CCR5, CD19, CD22, CD274, CD33, CD38, CD4, CD44, CD46, CD69, CD80, CD86, CD8A, CD8B, CDH5, CEACAM1, CEACAM16, CEACAM18, CEACAM19, CEACAM20, CEACAM21, CEACAM3, CEACAM4, CEACAM5, CEACAM6, CEACAM7, CEACAM8, CGA, CGB1, CGB2, CGB3, CGB5, CGB7, CGB8, CLEC14A, CMKLR1, CSDE1, CSF1R, CSPG4, CTLA4, CXCR4, DLL3, DLL4, EGFR, ENG, EPCAM, EPHA2, EPHB4, ERBB2, ERBB3, ESR1, ESR2, F3, FAP, FLT1, FLT4, FN1, FOLH1, FOLR1, FOLR2, FOLR3, FPR1, FSHR, FTH1, GHSR, GLP1R, GNRHR, GPC1, GPC3, GPNMB, GRPR, GUCY2C, HSPA5, ICAM1, IFNG, IGF1R, IL11RA, IL12A, IL2RA, IL3RA, IL6R, ITGA2B, ITGA4, ITGA5, ITGAM, ITGAV, ITGB1, ITGB3, ITGB5, ITGB6, KCNA3, KDR, KL, KLK2, KRT1, L1CAM, LGALS3, LTB4R, MATK, MC1R, MC4R, MCAM, MET, MMP1, MMP10, MMP11, MMP13, MMP14, MMP15, MMP16, MMP17, MMP19, MMP2, MMP20, MMP21, MMP23B, MMP24, MMP25, MMP26, MMP27, MMP28, MMP3, MMP7, MMP8, MMP9, MPO, MRC1, MRC2, MS4A1, MUC1, MUC16, MYH1, MYH10, MYH11, MYH13, MYH14, MYH15, MYH16, MYH2, MYH3, MYH4, MYH6, MYH7, MYH7B, MYH8, MYH9, MYO10, MYO15A, MYO15B, MYO16, MYO18A, MYO18B, MYO19, MYO1A, MYO1B, MYO1C, MYO1D, MYO1E, MYO1F, MYO1G, MYO1H, MYO3A, MYO3B, MYO5A, MYO5B, MYO5C, MYO6, MYO7A, MYO7B, MYO9A, MYO9B, NPR2, NPR3, NPY1R, NRP1, NTSR1, NTSR2, NUCLEOLIN, OPRM1, OXTR, PCSK6, PDGFRA, PDGFRB, PECAM1, PGF, PLAUR, PROM1, PTGER2, PTPRC, S1PR1, SCARB1, SDC1, SELP, SLAMF7, SLC25A4, SLC3A2, SPON2, SSB, SSTR1, SSTR2, SSTR3, SSTR4, SSTR5, STEAP1, TACR1, TACR2, TACSTD2, TAX1BP3, TFRC, TGM2, TNC, TNFRSF10B, TNFRSF17, TNFRSF1A, TNFRSF1B, TNFRSF4, TNFRSF8, TNFSF11, TREM2, TSPAN8, UTS2R, VCAM1, VEGFA, VEGFB, VEGFC, VEGFD, VIPR1

Column: 41467_2024_55291_MOESM4_ESM.xlsx-Supplementary_Data_3-Unnamed_3; 41467_2024_55291_MOESM4_ESM.xlsx-Supplementary_Data_3-Unnamed_4; 41467_2024_55291_MOESM6_ESM.xlsx-Supplementary_Fig_1-Supplementary_Fig_1a
Genes (254): ABCB4, ABCC8, ABCC9, ACE2, ADCYAP1R1, ALCAM, ANPEP, AOC3, APP, ASGR1, ASGR2, ATP1A1, AXL, BCL2, BRS3, C1QBP, CA6, CA9, CACNA1A, CACNA1B, CACNA1C, CACNA1D, CACNA1S, CASP3, CCKAR, CCKBR, CCR2, CCR4, CCR5, CD19, CD22, CD274, CD33, CD38, CD4, CD44, CD46, CD69, CD80, CD86, CD8A, CD8B, CDH5, CEACAM1, CEACAM16, CEACAM18, CEACAM19, CEACAM20, CEACAM21, CEACAM3, CEACAM4, CEACAM5, CEACAM6, CEACAM7, CEACAM8, CGA, CGB1, CGB2, CGB3, CGB5, CGB7, CGB8, CLEC14A, CMKLR1, CSDE1, CSF1R, CSPG4, CTLA4, CXCR4, DLL3, DLL4, EGFR, ENG, EPCAM, EPHA2, EPHB4, ERBB2, ERBB3, ESR1, ESR2, F3, FAP, FLT1, FLT4, FN1, FOLH1, FOLR1, FOLR2, FOLR3, FPR1, FSHR, FTH1, GHSR, GLP1R, GNRHR, GPC1, GPC3, GPNMB, GRPR, GUCY2C, HSPA5, ICAM1, IFNG, IGF1R, IL11RA, IL12A, IL2RA, IL3RA, IL6R, ITGA2B, ITGA4, ITGA5, ITGAM, ITGAV, ITGB1, ITGB3, ITGB5, ITGB6, KCNA3, KDR, KL, KLK2, KRT1, L1CAM, LGALS3, LTB4R, MATK, MC1R, MC4R, MCAM, MET, MMP1, MMP10, MMP11, MMP13, MMP14, MMP15, MMP16, MMP17, MMP19, MMP2, MMP20, MMP21, MMP23B, MMP24, MMP25, MMP27, MMP28, MMP3, MMP7, MMP8, MMP9, MPO, MRC1, MRC2, MS4A1, MUC1, MUC16, MYH1, MYH10, MYH11, MYH13, MYH14, MYH15, MYH16, MYH2, MYH3, MYH4, MYH6, MYH7, MYH7B, MYH8, MYH9, MYO10, MYO15A, MYO15B, MYO16, MYO18A, MYO18B, MYO19, MYO1A, MYO1B, MYO1C, MYO1D, MYO1E, MYO1F, MYO1G, MYO1H, MYO3A, MYO3B, MYO5A, MYO5B, MYO5C, MYO6, MYO7A, MYO7B, MYO9A, MYO9B, NPR2, NPR3, NPY1R, NRP1, NTSR1, NTSR2, NUCLEOLIN, OPRM1, OXTR, PCSK6, PDGFRA, PDGFRB, PECAM1, PGF, PLAUR, PROM1, PTGER2, PTPRC, S1PR1, SCARB1, SDC1, SELP, SLAMF7, SLC25A4, SLC3A2, SPON2, SSB, SSTR1, SSTR2, SSTR3, SSTR4, SSTR5, STEAP1, TACR1, TACR2, TACSTD2, TAX1BP3, TFRC, TGM2, TNC, TNFRSF10B, TNFRSF17, TNFRSF1A, TNFRSF1B, TNFRSF4, TNFRSF8, TNFSF11, TREM2, TSPAN8, UTS2R, VCAM1, VEGFA, VEGFB, VEGFC, VEGFD, VIPR1

Column: 41467_2024_55291_MOESM4_ESM.xlsx-Supplementary_Data_4-Supplementary_Data_4_Phylogenetic_information_and_binding_affinities_of_theranostic_protein_coding_genes
Genes (244): ABCB1, ABCB4, ABCC8, ABCC9, ACE2, ADCYAP1R1, ALCAM, ANPEP, AOC3, APP, ASGR1, ASGR2, ATP1A1, AXL, BCL2, BRS3, C1QBP, CA6, CA9, CACNA1A, CACNA1B, CACNA1C, CACNA1D, CACNA1S, CASP3, CCKAR, CCKBR, CCR2, CCR4, CCR5, CD19, CD22, CD274, CD33, CD38, CD4, CD44, CD46, CD69, CD80, CD86, CD8A, CD8B, CDH5, CEACAM1, CEACAM16, CEACAM3, CEACAM4, CEACAM5, CEACAM6, CEACAM7, CEACAM8, CGA, CGB3, CGB5, CGB8, CLEC14A, CMKLR1, CSDE1, CSF1R, CSPG4, CTLA4, CXCR4, DLL3, DLL4, EGFR, ENG, EPCAM, EPHA2, EPHB4, ERBB2, ERBB3, ESR1, ESR2, F3, FAP, FLT1, FLT4, FN1, FOLH1, FOLR1, FOLR2, FOLR3, FPR1, FSHR, FTH1, GHSR, GLP1R, GNRHR, GPC1, GPC3, GPNMB, GRPR, GUCY2C, HSPA5, ICAM1, IFNG, IGF1R, IL11RA, IL12A, IL2RA, IL3RA, IL6R, ITGA2B, ITGA4, ITGA5, ITGAM, ITGAV, ITGB1, ITGB3, ITGB5, ITGB6, KCNA3, KDR, KL, KLK2, KRT1, L1CAM, LGALS3, LTB4R, MATK, MC1R, MC4R, MCAM, MET, MMP1, MMP10, MMP11, MMP13, MMP14, MMP15, MMP16, MMP17, MMP19, MMP2, MMP20, MMP23B, MMP25, MMP27, MMP28, MMP3, MMP7, MMP8, MMP9, MPO, MRC1, MRC2, MS4A1, MUC1, MUC16, MYH1, MYH10, MYH11, MYH14, MYH15, MYH16, MYH2, MYH3, MYH6, MYH7, MYH7B, MYH8, MYH9, MYO10, MYO15A, MYO15B, MYO16, MYO18A, MYO18B, MYO19, MYO1A, MYO1B, MYO1C, MYO1D, MYO1E, MYO1F, MYO1G, MYO1H, MYO3A, MYO3B, MYO5A, MYO5B, MYO5C, MYO6, MYO7A, MYO7B, MYO9A, MYO9B, NPR2, NPR3, NPY1R, NRP1, NTSR1, NTSR2, NUCLEOLIN, OPRM1, OXTR, PCSK6, PDGFRA, PDGFRB, PECAM1, PGF, PLAUR, PROM1, PTGER2, PTPRC, S1PR1, SCARB1, SDC1, SELP, SLAMF7, SLC25A4, SLC3A2, SPON2, SSB, SSTR1, SSTR2, SSTR3, SSTR4, SSTR5, STEAP1, TACR1, TACR2, TACSTD2, TAX1BP3, TFRC, TGM2, TNC, TNFRSF10B, TNFRSF17, TNFRSF1A, TNFRSF1B, TNFRSF4, TNFRSF8, TNFSF11, TREM2, TSPAN8, UTS2R, VCAM1, VEGFA, VEGFB, VEGFC, VEGFD, VIPR1

Column: 41467_2024_55291_MOESM4_ESM.xlsx-Supplementary_Data_4-Unnamed_1
Genes (209): ABCB1, ABCB4, ABCC8, ABCC9, ACE2, ALCAM, ANPEP, APP, ASGR1, ASGR2, ATP1A1, AXL, BCL2, BRS3, CA6, CA9, CACNA1A, CACNA1B, CACNA1C, CACNA1D, CACNA1S, CASP3, CCKAR, CCKBR, CCR2, CCR4, CCR5, CD19, CD22, CD33, CD38, CD4, CD44, CD46, CD69, CD80, CD86, CD8A, CD8B, CEACAM1, CEACAM16, CEACAM3, CEACAM4, CEACAM5, CEACAM6, CEACAM7, CEACAM8, CGA, CGB3, CGB5, CGB8, CMKLR1, CSF1R, CSPG4, CTLA4, CXCR4, DLL3, DLL4, EGFR, ENG, EPCAM, EPHB4, ERBB2, ERBB3, ESR1, ESR2, FAP, FLT1, FN1, FOLH1, FOLR1, FOLR2, FOLR3, FPR1, FSHR, GHSR, GLP1R, GNRHR, GPC3, GPNMB, GRPR, GUCY2C, IFNG, IGF1R, IL11RA, IL12A, IL6R, ITGA2B, ITGA4, ITGA5, ITGAV, ITGB1, ITGB3, ITGB5, ITGB6, KDR, KL, KLK2, KRT1, L1CAM, LGALS3, LTB4R, MC1R, MC4R, MET, MMP1, MMP10, MMP11, MMP13, MMP14, MMP15, MMP16, MMP17, MMP19, MMP2, MMP20, MMP23B, MMP25, MMP27, MMP28, MMP3, MMP7, MMP8, MMP9, MPO, MRC1, MRC2, MS4A1, MUC1, MYH1, MYH10, MYH11, MYH14, MYH15, MYH16, MYH2, MYH3, MYH6, MYH7, MYH7B, MYH8, MYH9, MYO10, MYO15A, MYO15B, MYO16, MYO18A, MYO18B, MYO19, MYO1A, MYO1B, MYO1C, MYO1D, MYO1E, MYO1F, MYO1G, MYO1H, MYO3A, MYO3B, MYO5A, MYO5B, MYO5C, MYO6, MYO7A, MYO7B, MYO9A, MYO9B, NPR2, NPR3, NPY1R, NRP1, NTSR1, NTSR2, NUCLEOLIN, OPRM1, OXTR, PCSK6, PDGFRA, PDGFRB, PECAM1, PGF, PLAUR, PTPRC, S1PR1, SCARB1, SDC1, SSTR1, SSTR2, SSTR3, SSTR4, SSTR5, STEAP1, TACR1, TACR2, TAX1BP3, TFRC, TGM2, TNC, TNFRSF10B, TNFRSF1A, TNFRSF1B, TREM2, TSPAN8, UTS2R, VCAM1, VEGFA, VEGFB, VEGFC, VEGFD

Column: 41467_2024_55291_MOESM4_ESM.xlsx-Supplementary_Data_6-Supplementary_Data_6_Theranostic_genes_with_significantly_higher_expression_in_tumor_versus_paired_tissue_of_origin; 41467_2024_55291_MOESM4_ESM.xlsx-Supplementary_Data_6-Unnamed_1
Genes (221): ABCB1, ABCB4, ABCC8, ABCC9, ADCYAP1R1, ALCAM, ANPEP, AOC3, APP, ASGR1, ASGR2, ATP1A1, BCL2, BRS3, C1QBP, CA9, CACNA1A, CACNA1B, CACNA1C, CACNA1D, CACNA1S, CASP3, CCKAR, CCKBR, CCR5, CD22, CD274, CD33, CD38, CD4, CD44, CD8A, CD8B, CEACAM1, CEACAM18, CEACAM19, CEACAM20, CEACAM21, CEACAM3, CEACAM4, CEACAM5, CEACAM6, CEACAM7, CEACAM8, CGA, CGB2, CGB5, CGB7, CGB8, CLEC14A, CSF1R, CSPG4, CXCR4, DLL4, EGFR, ENG, EPCAM, EPHB4, ERBB2, ERBB3, ESR1, ESR2, F3, FAP, FLT1, FLT4, FN1, FOLH1, FOLR1, FOLR2, FOLR3, FPR1, FSHR, FTH1, GLP1R, GNRHR, GPC3, GRPR, GUCY2C, HSPA5, ICAM1, IGF1R, IL11RA, IL2RA, IL6R, ITGA2B, ITGA4, ITGA5, ITGAM, ITGAV, ITGB1, ITGB3, ITGB5, ITGB6, KCNA3, KDR, KL, KLK2, KRT1, L1CAM, LGALS3, LTB4R, MC1R, MC4R, MCAM, MET, MMP1, MMP10, MMP11, MMP13, MMP14, MMP15, MMP16, MMP17, MMP19, MMP2, MMP20, MMP21, MMP23B, MMP24, MMP25, MMP26, MMP27, MMP28, MMP3, MMP7, MMP8, MMP9, MPO, MRC1, MRC2, MS4A1, MUC1, MUC16, MYH1, MYH10, MYH11, MYH13, MYH14, MYH15, MYH16, MYH2, MYH3, MYH4, MYH6, MYH7, MYH7B, MYH8, MYH9, MYO10, MYO15A, MYO15B, MYO16, MYO18A, MYO18B, MYO19, MYO1A, MYO1B, MYO1C, MYO1D, MYO1E, MYO1F, MYO1G, MYO1H, MYO3A, MYO3B, MYO5A, MYO5B, MYO5C, MYO6, MYO7A, MYO7B, MYO9A, MYO9B, NPR3, NPY1R, NRP1, NTSR1, NTSR2, NUCLEOLIN, OPRM1, OXTR, PCSK6, PDGFRA, PDGFRB, PECAM1, PGF, PLAUR, PROM1, PTGER2, PTPRC, S1PR1, SCARB1, SDC1, SELP, SLC3A2, SPON2, SSTR1, SSTR2, SSTR3, SSTR4, SSTR5, STEAP1, TACR1, TACR2, TAX1BP3, TFRC, TNC, TNFRSF10B, TNFRSF17, TNFRSF1A, TNFRSF1B, TNFRSF4, TNFRSF8, TSPAN8, UTS2R, VCAM1, VEGFA, VEGFB, VEGFC, VIPR1

Column: 41467_2024_55291_MOESM4_ESM.xlsx-Supplementary_Data_7-Supplementary_Data_7_Full_list_of_theranostic_genes_with_altered_tumor_expression_versus_normal_organ
Genes (225): ABCB1, ABCB4, ABCC8, ABCC9, ADCYAP1R1, ALCAM, ANPEP, AOC3, APP, ASGR1, ASGR2, ATP1A1, BCL2, BRS3, C1QBP, CA9, CACNA1A, CACNA1B, CACNA1C, CACNA1D, CACNA1S, CASP3, CCKAR, CCKBR, CCR5, CD22, CD274, CD33, CD38, CD4, CD44, CD8A, CD8B, CEACAM1, CEACAM16, CEACAM18, CEACAM19, CEACAM20, CEACAM21, CEACAM3, CEACAM4, CEACAM5, CEACAM6, CEACAM7, CEACAM8, CGA, CGB1, CGB2, CGB5, CGB7, CGB8, CLEC14A, CSF1R, CSPG4, CXCR4, DLL4, EGFR, ENG, EPCAM, EPHB4, ERBB2, ERBB3, ESR1, ESR2, F3, FAP, FLT1, FLT4, FN1, FOLH1, FOLR1, FOLR2, FOLR3, FPR1, FSHR, FTH1, GHSR, GLP1R, GNRHR, GPC3, GRPR, GUCY2C, HSPA5, ICAM1, ID1, IGF1R, IL11RA, IL2RA, IL6R, ITGA2B, ITGA4, ITGA5, ITGAM, ITGAV, ITGB1, ITGB3, ITGB5, ITGB6, KCNA3, KDR, KL, KLK2, KRT1, L1CAM, LGALS3, LTB4R, MC1R, MC4R, MCAM, MET, MMP1, MMP10, MMP11, MMP13, MMP14, MMP15, MMP16, MMP17, MMP19, MMP2, MMP20, MMP21, MMP23B, MMP24, MMP25, MMP26, MMP27, MMP28, MMP3, MMP7, MMP8, MMP9, MPO, MRC1, MRC2, MS4A1, MUC1, MUC16, MYH1, MYH10, MYH11, MYH13, MYH14, MYH15, MYH16, MYH2, MYH3, MYH4, MYH6, MYH7, MYH7B, MYH8, MYH9, MYO10, MYO15A, MYO15B, MYO16, MYO18A, MYO18B, MYO19, MYO1A, MYO1B, MYO1C, MYO1D, MYO1E, MYO1F, MYO1G, MYO1H, MYO3A, MYO3B, MYO5A, MYO5B, MYO5C, MYO6, MYO7A, MYO7B, MYO9A, MYO9B, NPR3, NPY1R, NRP1, NTSR1, NTSR2, NUCLEOLIN, OPRM1, OXTR, PCSK6, PDGFRA, PDGFRB, PECAM1, PGF, PLAUR, PROM1, PTGER2, PTPRC, S1PR1, SCARB1, SDC1, SELP, SLC3A2, SPON2, SSTR1, SSTR2, SSTR3, SSTR4, SSTR5, STEAP1, TACR1, TACR2, TAX1BP3, TFRC, TNC, TNFRSF10B, TNFRSF17, TNFRSF1A, TNFRSF1B, TNFRSF4, TNFRSF8, TSPAN8, UTS2R, VCAM1, VEGFA, VEGFB, VEGFC, VIPR1

Column: 41467_2024_55291_MOESM4_ESM.xlsx-Supplementary_Data_7-Unnamed_1
Genes (224): ABCB1, ABCB4, ABCC8, ABCC9, ADCYAP1R1, ALCAM, ANPEP, AOC3, APP, ASGR1, ASGR2, ATP1A1, BCL2, BRS3, C1QBP, CA9, CACNA1A, CACNA1B, CACNA1C, CACNA1D, CACNA1S, CASP3, CCKAR, CCKBR, CCR5, CD22, CD274, CD33, CD38, CD4, CD44, CD8A, CD8B, CEACAM1, CEACAM16, CEACAM18, CEACAM19, CEACAM20, CEACAM21, CEACAM3, CEACAM4, CEACAM5, CEACAM6, CEACAM7, CEACAM8, CGA, CGB1, CGB2, CGB5, CGB7, CGB8, CLEC14A, CSF1R, CSPG4, CXCR4, DLL4, EGFR, ENG, EPCAM, EPHB4, ERBB2, ERBB3, ESR1, ESR2, F3, FAP, FLT1, FLT4, FN1, FOLH1, FOLR1, FOLR2, FOLR3, FPR1, FSHR, FTH1, GHSR, GLP1R, GNRHR, GPC3, GRPR, GUCY2C, HSPA5, ICAM1, IGF1R, IL11RA, IL2RA, IL6R, ITGA2B, ITGA4, ITGA5, ITGAM, ITGAV, ITGB1, ITGB3, ITGB5, ITGB6, KCNA3, KDR, KL, KLK2, KRT1, L1CAM, LGALS3, LTB4R, MC1R, MC4R, MCAM, MET, MMP1, MMP10, MMP11, MMP13, MMP14, MMP15, MMP16, MMP17, MMP19, MMP2, MMP20, MMP21, MMP23B, MMP24, MMP25, MMP26, MMP27, MMP28, MMP3, MMP7, MMP8, MMP9, MPO, MRC1, MRC2, MS4A1, MUC1, MUC16, MYH1, MYH10, MYH11, MYH13, MYH14, MYH15, MYH16, MYH2, MYH3, MYH4, MYH6, MYH7, MYH7B, MYH8, MYH9, MYO10, MYO15A, MYO15B, MYO16, MYO18A, MYO18B, MYO19, MYO1A, MYO1B, MYO1C, MYO1D, MYO1E, MYO1F, MYO1G, MYO1H, MYO3A, MYO3B, MYO5A, MYO5B, MYO5C, MYO6, MYO7A, MYO7B, MYO9A, MYO9B, NPR3, NPY1R, NRP1, NTSR1, NTSR2, NUCLEOLIN, OPRM1, OXTR, PCSK6, PDGFRA, PDGFRB, PECAM1, PGF, PLAUR, PROM1, PTGER2, PTPRC, S1PR1, SCARB1, SDC1, SELP, SLC3A2, SPON2, SSTR1, SSTR2, SSTR3, SSTR4, SSTR5, STEAP1, TACR1, TACR2, TAX1BP3, TFRC, TNC, TNFRSF10B, TNFRSF17, TNFRSF1A, TNFRSF1B, TNFRSF4, TNFRSF8, TSPAN8, UTS2R, VCAM1, VEGFA, VEGFB, VEGFC, VIPR1

Column: 41467_2024_55291_MOESM4_ESM.xlsx-Supplementary_Data_8-Supplementary_Data_8_Theranostic_genes_with_elevated_tumor_expression_than_29_normal_organs
Genes (56): ADCYAP1R1, APP, ATP1A1, BCL2, CA9, CCR5, CD44, CD8B, CEACAM1, CEACAM5, CEACAM6, CEACAM7, CGB8, CSPG4, EPCAM, ERBB3, FLT1, FN1, FOLH1, FOLR1, GUCY2C, IL2RA, ITGB6, KL, KLK2, L1CAM, LGALS3, MET, MMP1, MMP10, MMP11, MMP13, MMP14, MMP16, MMP17, MMP24, MMP26, MMP7, MMP9, MRC2, MS4A1, MUC16, MYH15, MYO10, MYO1D, MYO5B, NPR3, PLAUR, SLC3A2, SPON2, STEAP1, TNC, TNFRSF17, TNFRSF4, TSPAN8, VEGFB

Column: 41467_2024_55291_MOESM4_ESM.xlsx-Supplementary_Data_9-Supplementary_Data_9_Theranostic_genes_with_elevated_tumor_expression_than_28_normal_organs; 41467_2024_55291_MOESM4_ESM.xlsx-Supplementary_Data_9-Unnamed_8
Genes (68): ABCB4, ADCYAP1R1, ALCAM, ASGR1, ASGR2, ATP1A1, CA9, CACNA1A, CASP3, CCR5, CD38, CD4, CD44, CD8A, CEACAM20, CEACAM21, CEACAM5, CGB5, CSF1R, CXCR4, EGFR, EPCAM, EPHB4, FAP, FN1, FOLR2, FOLR3, GPC3, ICAM1, IGF1R, ITGAV, ITGB1, ITGB3, ITGB6, KL, LGALS3, MET, MMP1, MMP10, MMP11, MMP14, MMP24, MMP3, MMP9, MUC1, MUC16, MYH16, MYO16, MYO1A, MYO1G, MYO3A, MYO3B, MYO5A, MYO6, MYO9B, NRP1, NTSR2, OXTR, PLAUR, PROM1, PTPRC, SCARB1, SLC3A2, TFRC, TNC, TSPAN8, VCAM1, VEGFC

Column: 41467_2024_55291_MOESM6_ESM.xlsx-Figure_2b-d-Figure_2c; 41467_2024_55291_MOESM6_ESM.xlsx-Figure_2b-d-Unnamed_16
Genes (13): CASP3, CD274, CXCR4, ERBB2, ESR1, ESR2, FN1, MMP13, MMP2, MMP9, MPO, TNFRSF1A, VEGFA

Column: 41467_2024_55291_MOESM6_ESM.xlsx-Figure_3-Figure_3b
Genes (57): ADCYAP1R1, ALCAM, CACNA1A, CCKBR, CCR2, CD22, CD274, CD80, CD86, CEACAM1, CMKLR1, CXCR4, EGFR, EPHA2, EPHB4, ERBB2, ERBB3, FOLR1, FSHR, GHSR, GLP1R, GNRHR, GRPR, GUCY2C, IGF1R, IL11RA, IL3RA, IL6R, ITGA2B, ITGA4, ITGA5, ITGAV, ITGB1, ITGB3, KCNA3, KDR, LTB4R, MATK, MC1R, MCAM, MET, MMP2, MMP9, MYO1A, NPY1R, NTSR1, OXTR, PDGFRB, SLAMF7, SSTR2, TACR1, TNFRSF1A, TNFRSF8, UTS2R, VCAM1, VEGFA, VIPR1

Column: 41467_2024_55291_MOESM6_ESM.xlsx-Figure_3-Unnamed_1
Genes (56): ADCYAP1R1, ALCAM, CACNA1A, CCKBR, CCR2, CD22, CD274, CD80, CD86, CEACAM1, CMKLR1, CXCR4, EGFR, EPHB4, ERBB2, ERBB3, FOLR1, FSHR, GHSR, GLP1R, GNRHR, GRPR, GUCY2C, IGF1R, IL11RA, IL3RA, IL6R, ITGA2B, ITGA4, ITGA5, ITGAV, ITGB1, ITGB3, KCNA3, KDR, LTB4R, MATK, MC1R, MCAM, MET, MMP2, MMP9, MYO1A, NPY1R, NTSR1, OXTR, PDGFRB, SLAMF7, SSTR2, TACR1, TNFRSF1A, TNFRSF8, UTS2R, VCAM1, VEGFA, VIPR1

Column: 41467_2024_55291_MOESM6_ESM.xlsx-Figure_3-Figure_3c; 41467_2024_55291_MOESM6_ESM.xlsx-Supplementary_Fig_3-Supplementary_Figure_3a
Genes (75): ACE2, ALCAM, ANPEP, APP, BCL2, CA6, CA9, CACNA1A, CCKBR, CCR2, CD19, CD22, CD38, CD46, CD80, CD86, CEACAM1, CMKLR1, CXCR4, EGFR, EPHB4, ERBB2, ERBB3, ESR1, FAP, FN1, FOLH1, FOLR1, FSHR, GHSR, GLP1R, GNRHR, GPC3, GPNMB, GRPR, GUCY2C, IGF1R, IL11RA, IL6R, ITGA2B, ITGA4, ITGA5, ITGAV, ITGB1, ITGB3, KDR, KLK2, KRT1, LGALS3, LTB4R, MC1R, MET, MMP2, MMP9, MS4A1, MUC1, MYO1A, NPY1R, NRP1, NTSR1, OXTR, PCSK6, PDGFRB, PLAUR, SDC1, SSTR2, TACR1, TAX1BP3, TFRC, TGM2, TNFRSF10B, TNFRSF1A, UTS2R, VCAM1, VEGFA

Column: 41467_2024_55291_MOESM6_ESM.xlsx-Figure_3-Figure_3d
Genes (76): ACE2, ADCYAP1R1, ALCAM, ANPEP, CA6, CCKBR, CCR2, CD19, CD22, CD274, CD38, CD46, CEACAM1, CMKLR1, CXCR4, EGFR, EPHA2, EPHB4, ERBB2, ERBB3, F3, FN1, FSHR, FTH1, GHSR, GLP1R, GNRHR, GPC3, GPNMB, GRPR, GUCY2C, HSPA5, IGF1R, IL11RA, IL6R, ITGA2B, ITGA4, ITGA5, ITGAV, ITGB1, ITGB3, KDR, KLK2, KRT1, LGALS3, MC1R, MCAM, MET, MS4A1, MUC1, MUC16, MYO1A, NPY1R, NRP1, NTSR1, PCSK6, PDGFRB, PLAUR, PROM1, SDC1, SLAMF7, SPON2, SSB, SSTR2, TACR1, TAX1BP3, TFRC, TGM2, TNFRSF10B, TNFRSF1A, TNFRSF8, TNFSF11, UTS2R, VCAM1, VEGFA, VIPR1

Column: 41467_2024_55291_MOESM6_ESM.xlsx-Figure_3-Unnamed_22
Genes (75): ACE2, ADCYAP1R1, ALCAM, ANPEP, CA6, CCKBR, CCR2, CD19, CD22, CD274, CD38, CD46, CEACAM1, CMKLR1, CXCR4, EGFR, EPHB4, ERBB2, ERBB3, F3, FN1, FSHR, FTH1, GHSR, GLP1R, GNRHR, GPC3, GPNMB, GRPR, GUCY2C, HSPA5, IGF1R, IL11RA, IL6R, ITGA2B, ITGA4, ITGA5, ITGAV, ITGB1, ITGB3, KDR, KLK2, KRT1, LGALS3, MC1R, MCAM, MET, MS4A1, MUC1, MUC16, MYO1A, NPY1R, NRP1, NTSR1, PCSK6, PDGFRB, PLAUR, PROM1, SDC1, SLAMF7, SPON2, SSB, SSTR2, TACR1, TAX1BP3, TFRC, TGM2, TNFRSF10B, TNFRSF1A, TNFRSF8, TNFSF11, UTS2R, VCAM1, VEGFA, VIPR1

Column: 41467_2024_55291_MOESM6_ESM.xlsx-Figure_3-Figure_3e; 41467_2024_55291_MOESM6_ESM.xlsx-Supplementary_Fig_3-Supplementary_Figure_3b
Genes (94): ACE2, ADCYAP1R1, ALCAM, ANPEP, APP, BCL2, CA6, CA9, CACNA1A, CCKBR, CCR2, CD19, CD22, CD274, CD38, CD46, CD80, CD86, CEACAM1, CMKLR1, CSDE1, CXCR4, EGFR, EPHB4, ERBB2, ERBB3, ESR1, F3, FAP, FN1, FOLH1, FOLR1, FSHR, FTH1, GHSR, GLP1R, GNRHR, GPC3, GPNMB, GRPR, GUCY2C, HSPA5, IGF1R, IL11RA, IL3RA, IL6R, ITGA2B, ITGA4, ITGA5, ITGAV, ITGB1, ITGB3, KCNA3, KDR, KLK2, KRT1, LGALS3, LTB4R, MATK, MC1R, MCAM, MET, MMP2, MMP9, MS4A1, MUC1, MUC16, MYO1A, NPY1R, NRP1, NTSR1, OXTR, PCSK6, PDGFRB, PLAUR, PROM1, SDC1, SLAMF7, SLC3A2, SPON2, SSB, SSTR2, TACR1, TAX1BP3, TFRC, TGM2, TNFRSF10B, TNFRSF1A, TNFRSF8, TNFSF11, UTS2R, VCAM1, VEGFA, VIPR1

Column: 41467_2024_55291_MOESM6_ESM.xlsx-Figure_3-Unnamed_37
Genes (95): ACE2, ADCYAP1R1, ALCAM, ANPEP, APP, BCL2, CA6, CA9, CACNA1A, CCKBR, CCR2, CD19, CD22, CD274, CD38, CD46, CD80, CD86, CEACAM1, CMKLR1, CSDE1, CXCR4, EGFR, EPHA2, EPHB4, ERBB2, ERBB3, ESR1, F3, FAP, FN1, FOLH1, FOLR1, FSHR, FTH1, GHSR, GLP1R, GNRHR, GPC3, GPNMB, GRPR, GUCY2C, HSPA5, IGF1R, IL11RA, IL3RA, IL6R, ITGA2B, ITGA4, ITGA5, ITGAV, ITGB1, ITGB3, KCNA3, KDR, KLK2, KRT1, LGALS3, LTB4R, MATK, MC1R, MCAM, MET, MMP2, MMP9, MS4A1, MUC1, MUC16, MYO1A, NPY1R, NRP1, NTSR1, OXTR, PCSK6, PDGFRB, PLAUR, PROM1, SDC1, SLAMF7, SLC3A2, SPON2, SSB, SSTR2, TACR1, TAX1BP3, TFRC, TGM2, TNFRSF10B, TNFRSF1A, TNFRSF8, TNFSF11, UTS2R, VCAM1, VEGFA, VIPR1

Column: 41467_2024_55291_MOESM6_ESM.xlsx-Figure_5-Figure_5a; 41467_2024_55291_MOESM6_ESM.xlsx-Figure_5-Unnamed_4; 41467_2024_55291_MOESM6_ESM.xlsx-Figure_5-Unnamed_5
Genes (254): ABCB1, ABCB4, ABCC8, ABCC9, ACE2, ADCYAP1R1, ALCAM, ANPEP, AOC3, APP, ASGR1, ASGR2, ATP1A1, AXL, BCL2, BRS3, C1QBP, CA6, CA9, CACNA1A, CACNA1B, CACNA1C, CACNA1D, CACNA1S, CASP3, CCKAR, CCKBR, CCR2, CCR4, CCR5, CD19, CD22, CD274, CD33, CD38, CD4, CD44, CD46, CD69, CD80, CD86, CD8A, CD8B, CDH5, CEACAM1, CEACAM16, CEACAM18, CEACAM19, CEACAM20, CEACAM21, CEACAM3, CEACAM4, CEACAM5, CEACAM6, CEACAM7, CEACAM8, CGA, CGB1, CGB2, CGB3, CGB5, CGB7, CGB8, CLEC14A, CMKLR1, CSDE1, CSF1R, CSPG4, CTLA4, CXCR4, DLL3, DLL4, EGFR, ENG, EPCAM, EPHA2, EPHB4, ERBB2, ERBB3, ESR1, ESR2, F3, FAP, FLT1, FLT4, FN1, FOLH1, FOLR1, FOLR2, FOLR3, FPR1, FSHR, FTH1, GHSR, GLP1R, GNRHR, GPC1, GPC3, GPNMB, GRPR, GUCY2C, HSPA5, ICAM1, IFNG, IGF1R, IL11RA, IL12A, IL2RA, IL6R, ITGA2B, ITGA4, ITGA5, ITGAM, ITGAV, ITGB1, ITGB3, ITGB5, ITGB6, KCNA3, KDR, KL, KLK2, KRT1, L1CAM, LGALS3, LTB4R, MATK, MC1R, MC4R, MCAM, MET, MMP1, MMP10, MMP11, MMP13, MMP14, MMP15, MMP16, MMP17, MMP19, MMP2, MMP20, MMP21, MMP23B, MMP24, MMP25, MMP26, MMP27, MMP28, MMP3, MMP7, MMP8, MMP9, MPO, MRC1, MRC2, MS4A1, MUC1, MUC16, MYH1, MYH10, MYH11, MYH13, MYH14, MYH15, MYH2, MYH3, MYH4, MYH6, MYH7, MYH7B, MYH8, MYH9, MYO10, MYO15A, MYO15B, MYO16, MYO18A, MYO18B, MYO19, MYO1A, MYO1B, MYO1C, MYO1D, MYO1E, MYO1F, MYO1G, MYO1H, MYO3A, MYO3B, MYO5A, MYO5B, MYO5C, MYO6, MYO7A, MYO7B, MYO9A, MYO9B, NPR2, NPR3, NPY1R, NRP1, NTSR1, NTSR2, NUCLEOLIN, OPRM1, OXTR, PCSK6, PDGFRA, PDGFRB, PECAM1, PGF, PLAUR, PROM1, PTGER2, PTPRC, S1PR1, SCARB1, SDC1, SELP, SLAMF7, SLC25A4, SLC3A2, SPON2, SSB, SSTR1, SSTR2, SSTR3, SSTR4, SSTR5, STEAP1, TACR1, TACR2, TACSTD2, TAX1BP3, TFRC, TGM2, TNC, TNFRSF10B, TNFRSF17, TNFRSF1A, TNFRSF1B, TNFRSF4, TNFRSF8, TNFSF11, TREM2, TSPAN8, UTS2R, VCAM1, VEGFA, VEGFB, VEGFC, VEGFD, VIPR1

Column: 41467_2024_55291_MOESM6_ESM.xlsx-Supplementary_Fig_11-Supplementary_Figure_11
Genes (23): CCR2, CD22, CD38, CD4, CTLA4, FN1, FOLR2, ICAM1, IFNG, LGALS3, MATK, MCAM, MMP1, MMP3, MRC1, MS4A1, MYH11, PCSK6, SDC1, SELP, SPON2, TNFRSF4, VEGFC
